Paper: PMC6888364
Source: Rummagene, which extracts columns of genes from supplementary tables. Genes are given as human symbols even where the study used another organism, and not in the table's order.

Column: ijms-20-05719.nxml--Gene
Caption: potentially interact with JEV NS3 (COPS5, FBLN5, PPP2CB, CRBN, DNAJB6, UBE2N, ZNF350, and GPR137B; **Table 1**)  BLAST results for clones obtained from the yeast two-hybrid screenCOPS5FBLN5PPP2CBCRBNDNAJB6UBE2NZNF350GPR137B
Genes (8): PPP2CB, COPS5, GPR137B, UBE2N, ZNF350, CRBN, DNAJB6, FBLN5
